Paper: PMC4532415
Source: Rummagene, which extracts columns of genes from supplementary tables. Genes are given as human symbols even where the study used another organism, and not in the table's order.

Column: pone.0134709.pdf-3-Gene_Symbol
Genes (11): TAF10, ENY2, SGF29, TAF5, TADA3, SUPT20H, TAF12, TAF9, TAF6, KAT2A, ATXN7L3

Column: pone.0134709.s012.pdf-1-TAF6B4
Caption: proteins revealed an interconnected sub-network of 131-hub proteins (confidence score 0.6, Fig 5 and **S5 Table**)  List of Arabidopsis SAGA complex subunits known and predicted protein interactions from STRING database.(PDF)  Click here for additional data file
Genes (9): TAF12, TAF6, TAF13, TAF9, TADA2B, ENY2, KAT2A, TAF5, TAF10

Column: pone.0134709.s012.pdf-2-HAF01
Genes (8): TAF12, TAF9, KAT2A, TAF6, ENY2, TADA2B, TAF13, TAF10

Column: pone.0134709.s016.pdf-2-TAF12B
Caption: co-expression patterns (Table 4) were obtained between SAGA components from 171 co-expressing gene pairs (**S9 Table**)  List of co-expression genes in Arabidopsis.(PDF)  Click here for additional data file
Genes (6): TAF9, TAF12, TAF6, KAT2A, TAF13, TAF10

Column: pone.0134709.s013.pdf-0-Unnamed_1
Caption: proteins using the STRING database displayed 190-protein interactions with a confidence score of 0.6 (**S6 Table**)  List of S. cerevisiae SAGA complex subunits known and predicted protein interactions from STRING database.(PDF)  Click here for additional data file
Genes (12): TADA3, ATXN7, SUPT20H, SGF29, TAF6, ADA2, CHD1, TAF5, TAF10, TAF12, KAT2A, ATXN7L3

Column: pone.0134709.s013.pdf-1-Unnamed_0
Genes (6): TADA1, ATXN7L3, SGF29, ATXN7, SUPT20H, TADA3

Column: pone.0134709.s013.pdf-1-Unnamed_1
Genes (12): TAF5, TAF9, SGF29, SUPT20H, KAT2A, CHD1, TAF12, TAF10, TAF6, TADA3, ADA2, ATXN7

Column: pone.0134709.s013.pdf-2-Unnamed_0
Genes (5): TAF12, TAF6, TAF5, TAF10, SUPT20H

Column: pone.0134709.s013.pdf-2-Unnamed_1
Genes (11): CHD1, TAF6, TAF5, KAT2A, ATXN7, ADA2, TAF12, TAF9, TADA3, SGF29, TAF10

Column: pone.0134709.s013.pdf-3-Unnamed_1
Genes (10): ATXN7, TAF10, TAF6, CHD1, TADA3, TAF12, ADA2, KAT2A, SGF29, TAF5

Column: pone.0134709.s018.pdf-0-Unnamed_0
Caption: Interestingly, the promoter sequence analysis of the SAGA components revealed several stress responsive cis-motifs (**S11 Table**)  Analysis of cis-regulatory element in 1000bp upstream promoter sequences from TSS in SAGA complex subunit genes using PlantCARE and PLACE database.(PDF)  Click here for additional data file
Genes (5): TAF13, TAF6, SUPT20H, TAF1, TAF9

Column: pone.0134709.s018.pdf-2-Unnamed_1
Genes (5): KAT2A, TADA3, TAF5, TAF10, TADA2B
